Source: Rummagene, which extracts columns of genes from supplementary tables. Genes are given as human symbols even where the study used another organism, and not in the table's order.

Genes (148): ROBO1, ADAM12, GALNTL6, YME1L1, SSH2, SRGAP1, MNAT1, STARD13, MFAP3, FZR1, FBXW7, SOX5, ARHGEF9, KLHL29, MAP4, SLC12A8, CRADD, PCDH7, TEF, PARD3, CELF2, FOXP4, SPDL1, FGFRL1, PRKCE, SAMD4A, FBN2, KALRN, FAM171A1, IQSEC3, TM4SF18, KCNQ5, STX8, MICAL3, HSPD1, ABTB2, CABIN1, HEATR5A, PALLD, PHACTR4, TEX14, NPEPPS, SOD1, CPE, LAMC1, DDT, NPM1, COPS7B, FHL3, ARHGAP24, TTN, ERG, CSRP1, SULF1, ABLIM1, DDAH1, COL21A1, BCL11A, RPL19, CAPN1, ETNK1, NFIA, MT-CO3, ANK3, KANK4, MAPK6, DPF3, KLHL9, SLITRK4, NDFIP2, ACSS3, ZNF462, MDN1, RBMS1, ANKS1A, RELN, FOXP2, PPP2R2B, RAB5A, BIN1, EEF1A1, HNRNPK, WWOX, CNTN4, RBMS3, CLPTM1L, PXDN, MYCBP2, PDLIM7, BCAS3, WWC2, CLASP1, NOTCH2, COL4A1, SREK1, SLC30A7, ARHGAP22, NEBL, ITGB1, MICU2, SRP9, CRTC1, NPNT, CACNA1C, NPAS3, MYH7B, SEC14L1, NFIB, HNRNPA3, IGFBP7, CYYR1, TFDP1, RABGAP1L, WWP1, PTPRB, TSHZ2, ZEB1, HS6ST1, CADPS, ARHGAP31, XYLB, GRID2, NF1, ESRRG, YAP1, MYH7, ARID1B, GALNT6, COL5A1, GRB2, MAP1LC3B, BICD2, TBC1D22B, ATP5ME, FBRSL1, HIVEP1, CTNNA3, MAP2K4, CLCN7, RYR2, CACNA2D1, ARL13B, PPP1R9A, CORIN, TNRC6B, VPS50, SRSF11, MTA1
Column: pone.0149061.s002.xls-Table_S1-Unnamed_6
Caption: the gene is unannotated and has no recognized homologs, and 36 within intergenic regions (**S1 Table**)  CELF1 CLIP tags obtained from embryonic day 8 chicken heart(XLS)  Click here for additional data file

Genes (45): NFIA, MAPK6, RBMS1, CRADD, CSRP1, NPM1, SRGAP1, MYH7B, WWP1, BIN1, FGFRL1, ABLIM1, CPNE1, DPF3, GRB2, COL4A1, PDLIM7, BCL11A, COL5A1, TEF, ZEB1, CACNA2D1, SEPTIN9, YAP1, NEBL, YME1L1, NFIB, STX8, CTNNA3, CELF2, RAB5A, SOX5, PARD3, SLC30A7, HBG2, VPS50, ERG, ESRRG, SRSF11, CLPTM1L, ATP5ME, NDFIP2, MYH7, RABGAP1L, HS6ST1
Column: pone.0149061.s003.xls-Table_S2-Unnamed_1
Caption: of 46 intronic tags that fall within genes annotated in the UCSC genome browser (**S2 Table**)  The subset of intronic CELF1 CLIP tags that fall within annotated genes(XLS)  Click here for additional data file

Paper: PMC4750973
